Paper: PMC11338773
Source: Rummagene, which extracts columns of genes from supplementary tables. Genes are given as human symbols even where the study used another organism, and not in the table's order.

Column: fphar-15-1422281.nxml-TABLE_1-Gene
Genes (15): ALDH1A1 COX5B CPT2 GLS GLS2 HK2 LDHA LDHB PKM SLC1A5 SLC27A1 SLC27A5 SLC2A1 SLC2A3 SOX2
